Source: Rummagene, which extracts columns of genes from supplementary tables. Genes are given as human symbols even where the study used another organism, and not in the table's order.

Genes (49): IL2, IL4, PTGS2, IL15, IFNG, CAMP, CCL5, IL1A, IL5, IL1B, TLR2, IL18, IFNA2, LTA, IL6, CST9, IFNL1, LBR, IDO1, IL17A, UBASH3B, PIBF1, CRBN, IL2RA, IFNL3, IL13, EPO, IFNB1, IL1RAPL2, PAEP, LGALS1, CXCL8, TNF, HLA-G, IL16, ICAM1, TLR4, ITFG1, TGFB1, IFNA1, IFNL2, IKZF1, CCL2, ITGB2, VEGFA, IL2RB, IL1RN, IL10, CSF2
Column: main.nxml-Table_2-IRGs

Genes (49): MIF, PPARG, TLR7, HGF, CD4, CCL4, BIRC3, B2M, TNFRSF1A, HLA-DRB1, SLURP1, CD40, CD86, VDR, CSF3, HMGCR, TLR3, CD274, MAPK1, MBP, CNR2, UFD1, PDE4A, NOS2, HMOX1, STAT3, LY9, FASLG, TMPO, DDB1, CD40LG, JUN, CD80, LGALS3, IL12B, IL1R1, CXCR4, CLEC4E, TLR9, BMP6, CTLA4, STAT1, PLA2G3, S100A7, SEMA7A, IL3, CSF1, IL38, BIRC5
Column: main.nxml-Table_2-Unnamed_1

Genes (49): CNR1, ADORA2A, ADIPOQ, MAPK3, FOXP3, CXCR3, ISG15, TLR8, KLK3, DHODH, ADAM17, IL7, BIRC2, CUL4A, BCL2L1, TP53, USP6NL, TNFRSF11B, INS, IKZF3, PDCD1, ITGA4, LST1, SCGB1A1, HRH4, FAS, CXCL10, LTF, C1QA, IL6R, CD69, DPEP1, JAK2, MADCAM1, CD55, CYCS, CD200, HLA-B, XIAP, TNFSF10, CRP, IL17RB, CCL3, MOG, LGALS9, CASP3, CD276, TNFSF11, GAA
Column: main.nxml-Table_2-Unnamed_2

Genes (48): BAX, HLA-DQA1, VTCN1, CD28, CD14, IL17B, CYP19A1, IL23A, HLA-DQB1, EIF2S1, HP, CEACAM6, CD200R1, CLEC12A, P2RY11, NT5E, CSN2, PCNA, MYC, ENG, VCAN, RORC, IL22, HSPA1B, IRF1, MAPK14, COMP, IFNAR2, ITGAM, APOE, S100A9, IRF4, HLA-A, CD79A, PRDM1, TNFRSF1B, NR1H2, NR3C1, IL11, VCAM1, SERPINB1, IL18R1, SIGLEC5, IGF1, SIK2, THBS1, SST, SPHK2
Column: main.nxml-Table_2-Unnamed_3

Genes (49): ENTPD1, CDC14A, HEG1, ARHGAP21, EEA1, FGL2, FANCC, CEP170, HAUS7, CCDC134, DUSP16, CABLES1, GSTO1, CD44, BCL2L11, CCRL2, BST1, HELLS, HIF1A, CYP20A1, HIPK2, BATF, ARRDC4, FPR1, EXO1, CBLB, ADAM9, CD160, EIF2AK2, F2RL1, CD180, XCL1, HEXIM1, GPR146, CPT1A, CCR9, BST2, F13A1, FAM3C, CCNYL1, BRCA1, ETS2, FILIP1, FABP7, ATAD5, CAPG, CD38, G6PC3, AREG
Column: main.nxml-Table_2-Unnamed_4

Genes (48): ISOC1, NEB, KLHDC2, OCIAD2, METTL2B, PACSIN1, IRF7, MPO, ISG20, MYB, PDE4D, PBK, IL6ST, PHLDA1, IER2, ORC1, KIF18A, NR4A1, PI4K2B, MXD1, PDE7B, NINJ2, ITIH5, NEURL3, NFIL3, NHLRC3, LCLAT1, NDRG1, NAMPT, MDFIC, ITM2A, IFI30, ZC3H12C, IFIT3, IL33R, IFI44, MT2A, IL1R2, LITAF, PARP12, MT1A, HNRNPLL, IFI16, P2RY13, MFSD2A, MAFF, IFNGR1, MS4A3
Column: main.nxml-Table_2-Unnamed_5

Genes (47): PPP1R16B, RTP4, TRPC1, TWSG1, TBC1D19, SKAP2, SETBP1, RGS16, TMBIM4, TNFRSF4, PRTN3, RNF125, SERPINB9, PLIN2, PMF1, SYT11, SYCE2, SHMT1, TFEC, RPAP3, TUBGCP2, RABGAP1L, RIGI, TRIM5, TNFRSF18, SULT2B1, SRGAP3, TRAM2, SPATS2, SOCS4, SPIN2A, SLC25A36, TFDP2, PLK4, TIGIT, TOX, TNFRSF9, TGIF1, PTCH1, TPD52, ROM1, RSAD2, STX11, SPC24, TRPS1, PLXDC2, TAF4B
Column: main.nxml-Table_2-Unnamed_6

Genes (29): RUNX3, CEBPB, E2F1, ZNF263, CEBPA, GATA1, E2F6, HDAC1, ETS1, FLI1, MAX, FOXA1, MYOD1, CDK9, GABPA, KLF1, ERG, ELF1, CTCF, KLF5, BRD4, BRD2, MAZ, FOXA2, EBF1, EP300, NR2F2, GRHL2, HDAC2
Column: mmc1.docx-1-TF

Genes (37): SPI1, MYOD1, FOXP2, RUNX1T1, EP300, SP1, CTCFL, ELF1, E2F6, TFAP4, POLR2A, KLF5, MECOM, FLI1, ZNF384, LMO2, RUNX1, SRF, TCF3, STAG1, STAT1, MAZ, KLF4, CEBPB, GLIS1, IRF1, KLF9, BRD2, EGR1, TCF12, ZNF263, ERG, ZBTB7A, MYB, KLF1, CTCF, ETS1
Column: mmc1.docx-1-TF_1

Genes (5): LGALS9, IFNAR2, SST, CASP3, NR4A1
Column: mmc1.docx-2-mRNA_1

Paper: PMC11582746
